Gene lists read by software from the paper's tables and supplementary files (Rummagene). Names were converted to human gene symbols, whatever the organism studied; row order is not kept.

Genes (9): HK1, BAG6, AATF, DDB1, STAT3, CSF1R, GNAQ, ILK, ABCD2
Column: v1.xml-Table_1-UNIPROT_ID

Genes (6): SSRP1, SMC3, DDB1, RAD50, SMC1A, PDS5B
Column: v1.xml-Table_2-UNIPROT_ID

Paper: PMC10088367
